Source: Rummagene, which extracts columns of genes from supplementary tables. Genes are given as human symbols even where the study used another organism, and not in the table's order.

Genes (713): ABCG2, ABHD2, ABITRAM, ABT1, ACADM, ACADS, ACADSB, ACOT1, ACOT7, ACOX3, ACSF2, ACSL1, ACSM3, ACSS2, ACTBL2, ACY3, ADGRE5, AFAP1L2, AGAP1, AGR2, AHCYL2, AHR, AKAP9, AKR1C1, AKR1C3, ALAD, ALDH1A1, ALDH3A1, ALDH3B1, ALDH6A1, ALOX5, AMACR, AMOTL2, AMPD3, ANKRD17, ANKRD22, ANXA9, AOC1, AP4B1, APPL2, ARHGAP21, ARHGAP23, ARHGAP29, ARHGEF10L, ARHGEF17, ARHGEF2, ARID5B, ARMC6, ARMC9, ARRB1, ARSA, ARSD, ASAH1, ASNS, ATAD2, ATG9A, ATP13A2, ATP2B4, ATP2C2, ATP6V1A, ATP6V1B1, ATP6V1C1, ATP6V1D, ATP6V1E1, ATP6V1F, ATP6V1G1, ATP6V1H, ATP7A, ATP8B1, ATPAF2, AVEN, AXIN1, B3GAT3, B3GLCT, B3GNT3, B4GALT1, BBC3, BCAS1, BCAS3, BCL7B, BCL9L, BGN, BKGD, BLVRA, BLVRB, BPHL, BRIX1, BTD, BUD23, C11orf52, C12orf57, C1GALT1, C1orf116, C1orf174, C2CD2, C2CD5, C4orf33, C6orf132, C8orf33, C9orf78, CAB39, CAP2, CAPN5, CARNMT1, CASP2, CASTOR2, CAT, CBX4, CCDC12, CCDC186, CCDC28A, CCDC32, CCDC86, CD14, CD44, CD55, CD58, CD82, CDC37L1, CDHR5, CDK1, CDK4, CDK5RAP1, CDKN1B, CDKN2B, CDV3, CEACAM1, CEMIP2, CEP170B, CEP43, CHCHD6, CHD1, CHMP3, CHRAC1, CHTOP, CHURC1, CINP, CKMT1A, CLASP2, CLIC3, CLU, CLUH, CMPK2, CMSS1, CMTR2, COBLL1, COLGALT1, COQ10B, COQ4, COQ8A, COX7A2L, CRACR2A, CRADD, CRAT, CRBN, CREG1, CTBS, CTSA, CTSH, CTSS, CTU1, CWC15, CYB5R1, DCAF11, DDC, DDX10, DDX21, DDX28, DDX47, DDX49, DDX60, DDX60L, DECR1, DECR2, DEGS2, DENND4C, DHRS1, DHRS2, DHX33, DIMT1, DLG3, DNAJB2, DNASE2, DNMBP, DNMT1, DOK1, DPH1, DPP7, DSCC1, DUS1L, ECI2, EEF1AKMT2, EHBP1, EHHADH, ELMO2, ELP3, ELP4, EMG1, ENPP4, ENTPD5, ENTPD6, EPB41L1, EPB41L4B, EPB41L5, EPHA1, EPHA2, EPHB4, EPHX2, ERBB3, ERN1, ESF1, ESPN, ESRP2, ETV6, EXD2, EXTL2, EZH2, F5, FA2H, FAM174B, FAM177A1, FAM221A, FAS, FASTKD2, FAT1, FBP1, FBXL4, FCF1, FHIP1B, FIBP, FKBP10, FKBP8, FN3K, FNDC3B, FOLR1, FOXA1, FRAS1, FRG1, FRK, FTH1, FTL, FUCA1, FUNDC2, FURIN, FUT4, FYCO1, GAA, GALM, GALNT14, GALNT4, GALT, GATA6, GBP2, GCNT3, GDF15, GEMIN4, GEMIN5, GGNBP2, GJB2, GLB1, GLB1L2, GNL2, GNL3, GNS, GPA33, GPATCH8, GPR108, GPT, GPT2, GPX4, GRN, GRSF1, GSN, GTF2E1, GTPBP2, GTPBP3, GULP1, H1-10, H1-5, H3C15, HAUS5, HECTD3, HELZ2, HERC6, HGD, HINT3, HK2, HKDC1, HOXA13, HOXB9, HP1BP3, HSD17B2, HSPA13, HSPB1, HSPBP1, HSPH1, HYCC2, HYI, HYPK, IFI16, IFI30, IFIH1, IFIT5, IFITM3, IMPDH1, INSR, IRF2BPL, IRF7, ISCA2, ITGA2, ITGA3, ITPR2, IVNS1ABP, IYD, JPT1, KATNA1, KBTBD4, KCTD12, KLC1, KLHDC7A, KLK6, KNTC1, KPNA2, LACTB, LAD1, LARP1, LARP4, LDB1, LENG9, LGALSL, LIG1, LIPE, LRCH1, LRIF1, LRRC41, LRRFIP1, LSM14B, LTV1, LXN, MAN1A1, MAN2B1, MAOA, MAP1LC3B2, MAP2K6, MAP3K7, MAPK3, MAPKAPK2, MARCHF5, MARCKS, MCEE, MCM2, MCM3, MCM4, MCM5, MCM6, MCM7, MDC1, MED19, METTL15, METTL2B, MFGE8, MGAM2, MGMT, MICAL2, MICU1, MID1IP1, MISP, MLLT6, MLPH, MMP24OS, MORC2, MORF4L2, MPP7, MRM1, MRM2, MRPL52, MT-CO1, MTARC2, MTCH1, MTHFD2, MTMR10, MX1, MX2, MYOF, NAA16, NAB2, NAPEPLD, NCAPD2, NCAPG, NCAPH, NDRG1, NDRG2, NEDD1, NEDD4, NEDD4L, NEK3, NEU1, NFRKB, NLRX1, NMNAT1, NMRK1, NNT, NOB1, NOL8, NOLC1, NOP2, NPC2, NTAQ1, NUCKS1, NUDT12, NUDT14, NUDT16L1, NUFIP2, OAS2, OAS3, OASL, OSBPL5, OTUD4, OTUD5, OTULINL, P2RX4, P4HA2, PAFAH2, PALD1, PANX1, PAPSS2, PATL1, PBLD, PBX1, PBXIP1, PCCB, PCDH1, PCGF2, PCMTD1, PCYOX1, PDCD2L, PDCD4, PDE4DIP, PDE5A, PDK2, PDLIM7, PDZK1, PHAF1, PHLDA2, PIK3AP1, PIK3C2B, PLA2G15, PLAUR, PLCD3, PLD1, PLEK2, PLOD1, PLOD3, PLPP1, PLSCR1, PLSCR4, PNO1, PNPLA6, PODXL, POGLUT1, POGLUT3, POLD1, POLD2, POLD3, POLR1A, POLR1B, POLR1F, POLR1G, PPAN, PPAT, PPFIBP1, PPFIBP2, PPIP5K2, PRKAB2, PRKAR1A, PRKCZ, PRMT3, PRNP, PROM2, PRR15L, PRRC2B, PRUNE1, PSAT1, PTMA, PTPN12, PTPRF, PTPRJ, PUM2, PXMP4, QPRT, R3HDM4, RAB19, RAB27A, RAB27B, RAB3D, RABEPK, RABGAP1L, RABIF, RAI14, RASA3, RASA4, RAVER2, RB1, RBBP9, RBCK1, RC3H1, RCE1, REEP3, RGL2, RGS3, RIDA, RIF1, RIGI, RNASEL, RND3, RNF126, RNF128, RNGTT, ROGDI, ROR1, RPL13, RPL13A, RPL15, RPL18A, RPL19, RPL27A, RPL29, RPL3, RPL34, RPL4, RPL6, RPL7A, RPL7L1, RPL8, RPS19BP1, RPS24, RPS4X, RPS8, RPS9, RPUSD3, RRM1, RRP15, RRP7A, RSL24D1, S100A4, SACK1B, SAMD9, SBF2, SCIN, SCP2, SCPEP1, SDE2, SELENBP1, SEMA4G, SEPHS2, SERPINA1, SERPINB8, SETX, SGSH, SH2B1, SH3BGRL, SH3BGRL2, SH3D19, SIAE, SIDT2, SIRAL1, SIRT2, SLC16A3, SLC1A4, SLC1A5, SLC25A20, SLC26A6, SLC27A3, SLC2A1, SLC35A3, SLC35F2, SLC38A2, SLC39A11, SLC3A2, SLC43A1, SLC44A2, SLC44A4, SLC4A7, SLC5A6, SLC66A3, SLC7A1, SLC9D1, SLFN5, SLITRK6, SLX9, SMARCAD1, SMC2, SMC4, SMG7, SNX15, SNX17, SNX30, SOAT1, SORL1, SORT1, SOX9, SP6, SPAST, SPATA20, SPATS2L, SPHK2, SPOUT1, SPTLC2, SQSTM1, SRPK1, SRXN1, ST3GAL1, STARD10, STAT1, STBD1, STING1, STX4, STXBP3, SURF2, SYTL1, TANGO2, TAOK3, TAPBPL, TARBP1, TBC1D2, TBXAS1, TCF25, TCF7L2, TESC, TFB2M, TFDP1, TFRC, TGFBR2, THADA, TIMP1, TINAGL1, TJP2, TK1, TK2, TLR3, TM7SF2, TMBIM6, TMEM120A, TMEM214, TMEM263, TMUB2, TNFAIP2, TNS3, TOMM20, TOMM6, TOR1B, TP53, TP53BP2, TP53I11, TPRG1L, TPRN, TRAF7, TRIM24, TRIM29, TRIR, TRPS1, TSLIG3C, TSPAN1, TSPAN6, TSR1, TTC39B, TUBB3, TXLNG, TXNIP, TYMP, TYW1, UAP1L1, UBE2H, UBE3B, UBFD1, UBR7, UCK2, UGT8, UIMC1, URB1, URB2, USP11, USP18, UTP25, VAT1, VPS13C, VPS37C, VPS41, VRK1, VSIG2, WBP2, WDR20, WDR74, WFS1, XPO5, XPOT, YAP1, YBX3, YIF1A, YTHDF2, ZER1, ZFAND5, ZFTRAF1, ZNF185, ZNF503, ZNF512, ZNF593, ZNF598, ZNF845, ZNHIT6, ZNRD2, ZNRF2, ZWILCH
Column: 41467_2025_58992_MOESM2_ESM.xlsx-Supplementary_Data_3-Unnamed_2; 41467_2025_58992_MOESM6_ESM.xlsx-Figure_1d-Unnamed_2

Genes (818): AARS1, ABCG2, ABITRAM, ABRACL, ABT1, ACADM, ACADS, ACBD6, ACOT1, ACOT7, ACOX3, ACSF2, ACSL1, ACSM3, ACSS1, ACTBL2, ADAM15, ADAM9, ADGRE5, ADGRG1, ADH5, AGR3, AHR, AJUBA, AKR1C1, AKR1C3, AKR7A3, ALDH1A1, ALDH3A1, ALDH3B1, ALDH6A1, ALG12, ALOX5, AMACR, AMOTL2, ANKMY2, ANKS4B, ANXA10, ANXA13, ANXA6, ANXA9, AOC1, AP4B1, APAF1, APPL2, ARFRP1, ARHGAP29, ARHGDIB, ARHGEF10L, ARHGEF17, ARHGEF18, ARHGEF2, ARHGEF40, ARID5B, ARMC9, ARRB1, ARSD, ARSL, ASAH1, ASNS, ATAD2, ATG9A, ATP11A, ATP13A2, ATP2A3, ATP2B4, ATP2C2, ATP6V1A, ATP6V1B1, ATP6V1C1, ATP6V1D, ATP6V1E1, ATP6V1F, ATP6V1G1, ATP6V1H, ATPAF2, ATXN2L, AXIN1, B3GAT3, B3GLCT, B4GALT4, BAG3, BAZ1B, BCAS1, BCAS3, BCKDK, BCL9L, BICDL2, BKGD, BLVRA, BLVRB, BMS1, BRIX1, BTD, BUD23, C11orf98, C1GALT1, C2CD2, C2CD5, C4orf33, C8orf33, CA2, CALCOCO1, CALCOCO2, CALML4, CAP2, CAPN5, CAPS, CARNMT1, CARS1, CASP4, CASTOR2, CASZ1, CCDC28A, CCDC50, CCDC86, CCDC90B, CCNT2, CCPG1, CD14, CD276, CD44, CD55, CD82, CDA, CDCP1, CDK1, CDK16, CDK5RAP1, CDKN1B, CDV3, CEACAM1, CEP131, CFAP298, CHCHD6, CHD1, CHD3, CHDH, CHMP1B, CHMP6, CHTOP, CINP, CKMT1A, CLDN3, CLGN, CLIC3, CLU, CLUH, CMPK2, CMTM4, CMTR2, COBLL1, COL18A1, COQ10B, COQ4, CRABP2, CRACR2A, CRADD, CRAT, CRIP1, CROT, CRTC1, CST3, CTSA, CTSH, CTSS, CTU1, CXorf38, CYBC1, DAGLB, DBN1, DCBLD2, DDAH2, DDC, DDR1, DDX10, DDX18, DDX20, DDX21, DDX28, DDX31, DDX47, DDX49, DDX52, DDX60, DDX60L, DECR1, DEGS2, DENND4C, DEPTOR, DHPS, DHRS2, DHX33, DHX58, DIMT1, DLG3, DNAH6, DNASE2, DNMT1, DOCK1, DOK1, DOP1B, DPEP1, DPH1, DPP7, DTX3L, DUS1L, ECI2, EHBP1, EHF, EHHADH, EIF1, EIF1AD, EIF4A1, ELMO2, ELP3, ENPP4, ENTPD5, ENTPD6, EPB41L1, EPB41L4B, EPB41L5, EPHA1, EPHA2, EPHB3, EPHX2, ERBB2, ERBB3, ERCC6L, ESF1, ESPN, ETNK1, EVPL, FABP1, FAM174B, FAM177A1, FAM3D, FARP1, FAS, FASTKD2, FAT1, FBLIM1, FBP1, FCF1, FDFT1, FHIP1B, FKBP8, FN3K, FNDC3B, FOLR1, FOXA1, FOXP4, FRAS1, FTL, FTO, FUT4, FYCO1, GAA, GAB1, GALM, GALNT14, GALNT4, GALT, GARS1, GBP2, GCLM, GCNT3, GEMIN5, GFER, GJB2, GLB1L2, GNL2, GNS, GON7, GPA33, GPHRB, GPT, GPT2, GPX1, GPX4, GRN, GSN, GSTCD, GTPBP1, GTPBP10, GTPBP2, GTPBP4, GULP1, GXYLT1, H1-0, H1-10, H1-5, H3-7, HAUS5, HDAC6, HDHD3, HECTD3, HELZ2, HEPH, HERC6, HERPUD1, HEXD, HEXIM1, HGD, HID1, HINT3, HKDC1, HLA-F, HMGN5, HMGXB4, HNF1B, HNF4G, HNMT, HOXA13, HOXB9, HSD17B8, HSPA13, HSPB1, HSPBP1, IBTK, IDNK, IFI16, IFI27, IFI30, IFI44, IFIH1, IFIT1, IFIT2, IFIT3, IFIT5, IFITM3, IGF2R, IGFBP4, IGHMBP2, IMPDH1, IMPDH2, INSR, IPO13, IRF2BPL, ISG20, ITGA1, ITGA3, ITM2B, ITM2C, ITPR2, IVNS1ABP, IYD, JPT1, KALRN, KBTBD4, KCTD12, KIF1C, KIF4A, KLC1, KLHDC4, KLHL24, KLHL36, KLK11, KLK6, KNTC1, KPNA2, KRR1, LAD1, LARP1, LARP4, LCMT2, LDB1, LGALSL, LIPE, LPCAT1, LRCH1, LRRC8E, LRRFIP1, LSS, LTV1, LXN, LYZ, MAGED1, MAGED2, MANBA, MANEA, MAOA, MAP2K6, MAPDA, MAPK3, MAPKAPK2, MARVELD3, MBP, MCF2L, MCM2, MCM3, MCM4, MCM5, MCM6, MCM7, MCMBP, ME3, MED19, MGAM2, MGAT1, MGMT, MICOS13, MICU1, MICU2, MLPH, MMUT, MPI, MPP7, MRM1, MRM2, MRPS33, MSTO1, MT-ATP8, MTARC2, MTHFD2, MTMR10, MUC13, MVP, MX1, MX2, MYLK, MYO1B, MYO5C, MYO7B, NAPEPLD, NBEAL1, NCAPD2, NCAPG, NCAPH, NCOA7, NDRG1, NDRG2, NEBL, NEDD1, NEDD4, NEDD4L, NEDD8, NEMF, NEU1, NFRKB, NHLRC3, NIBAN1, NIFK, NLRX1, NME7, NOC3L, NOL10, NOL8, NOP14, NOP16, NOP2, NOP53, NPC2, NSA2, NSD2, NSMCE4A, NT5C2, NTAQ1, NUCKS1, NUDT12, NUDT14, NUFIP2, OAS1, OAS2, OAS3, OASL, OGFOD1, ORMDL2, OSBPL5, OTUD4, OTUD5, P2RX4, P4HA1, P4HA2, PALD1, PAM, PANX1, PAPSS2, PARP10, PARP12, PATZ1, PBLD, PBXIP1, PCCB, PCDH1, PCGF2, PCMTD1, PDCD2L, PDCD4, PDE3B, PDE5A, PDK2, PDLIM7, PDZK1, PDZK1IP1, PEX7, PHAF1, PHC2, PHF1, PHGDH, PHLDA2, PHLDB1, PIK3AP1, PIN4, PLA2G15, PLAUR, PLD1, PLEK2, PLOD2, PLPP1, PLPP2, PLSCR1, PNO1, PNPLA2, PNPLA6, POGLUT1, POLB, POLD3, POLR1A, POLR1B, POLR1F, POLR1G, POMP, POP1, POP4, PPAT, PPFIBP1, PPFIBP2, PPP6R1, PRKCZ, PRMT3, PRNP, PROM1, PROM2, PRR15L, PRRC2A, PRRC2B, PRSS22, PRUNE1, PRXL2A, PSAP, PSAT1, PTGR2, PTPRF, PTPRK, PUM3, QPCT, QPRT, R3HDM4, RAB27A, RAB27B, RAB3D, RABEPK, RABGAP1L, RABIF, RAI14, RANBP6, RAPGEF6, RASA3, RASA4, RBBP9, RBCK1, RBM28, RBM4B, RBMS2, RC3H1, RCE1, REPS2, RETSAT, RGL2, RGS3, RIF1, RIGI, RIN1, RIOK3, RIOX1, RNASEH2A, RND3, RNF128, RNGTT, RNLS, RPF2, RPL10, RPL13, RPL13A, RPL14, RPL15, RPL17, RPL18, RPL18A, RPL19, RPL21, RPL23A, RPL24, RPL26, RPL27, RPL27A, RPL28, RPL29, RPL3, RPL32, RPL34, RPL35, RPL35A, RPL36, RPL37A, RPL4, RPL5, RPL6, RPL7, RPL7A, RPL7L1, RPL8, RPS11, RPS13, RPS16, RPS18, RPS19BP1, RPS2, RPS23, RPS24, RPS3A, RPS4X, RPS6, RPS8, RPS9, RRM2, RRP15, RRP1B, RRP7A, RSL1D1, RSL24D1, S100A4, SACK1B, SAMD9, SAMHD1, SBF2, SCD, SCIN, SDAD1, SDE2, SDR39U1, SEL1L3, SELENBP1, SELENOT, SEMA4G, SEPHS2, SERPINB8, SESN2, SETD7, SEZ6L2, SFXN5, SGSH, SH2D4A, SH3BGRL, SH3PXD2B, SH3RF1, SIAE, SIDT2, SIK2, SKIL, SLC16A3, SLC1A5, SLC27A3, SLC2A1, SLC35F2, SLC38A2, SLC3A2, SLC44A4, SLC4A2, SLC4A4, SLC4A7, SLC5A6, SLC7A1, SLC7A5, SLFN5, SLX9, SMAD1, SMARCA1, SMC2, SMC4, SMCHD1, SNX17, SNX30, SP110, SP140L, SP6, SPAG1, SPAG7, SPAG9, SPATA20, SPATS2L, SPIN1, SPRY4, SPRYD7, SPTBN2, SQSTM1, SRPK1, SRXN1, SSBP3, ST3GAL1, STAP2, STARD10, STAT1, STBD1, STEAP4, STX18, SUMF1, SURF2, SYNE2, SYT7, SYTL1, TACSTD2, TAP1, TAP2, TBC1D4, TBC1D8B, TCF25, TCF7L2, TCP11L2, TEAD3, TESC, TFPI, TFRC, THADA, TINAGL1, TK1, TM7SF2, TMEM120A, TMEM160, TMEM214, TMEM63A, TMPRSS2, TNRC18, TNS3, TOMM20, TOMM6, TOP1, TOP2A, TOR1B, TP53, TP53BP1, TP53BP2, TP53I11, TP53I3, TPPP, TPPP3, TRAPPC6A, TREX1, TRIM2, TRIM21, TRIM24, TRIM31, TRMT11, TRUB1, TSPAN1, TSPAN6, TSPO, TSR1, TTC39B, TTC4, TUBGCP5, TWNK, TXLNG, TXNIP, TYMP, UAP1L1, UBE2E3, UBE2L6, UBE2S, UBE3B, UBFD1, UCK2, UFC1, URB1, URI1, USH1C, USP11, USP18, USP54, UTP23, UTP25, UXS1, VAT1, VPS13C, VPS37C, VRK1, VSIG2, WARS1, WDR20, WDR46, WDR62, WDR74, WDR91, WFS1, WIPI2, WNK2, XPO5, XPOT, YAP1, YARS1, YBX1, YBX3, YRDC, YTHDF2, ZFAND5, ZKSCAN1, ZMYM3, ZNF185, ZNF22, ZNF281, ZNF428, ZNF552, ZNF598, ZNF800, ZNRD2, ZPR1, ZWILCH
Column: 41467_2025_58992_MOESM2_ESM.xlsx-Supplementary_Data_3-Unnamed_15; 41467_2025_58992_MOESM6_ESM.xlsx-Figure_1d-Unnamed_15

Genes (1333): AAGAB, AAK1, ABCC1, ABCC3, ABCC4, ABCF1, ABI1, ABI2, ABLIM1, ACACA, ACAP2, ACIN1, ACLY, ACOX1, ACTR2, ADAM10, ADD1, ADD3, ADGRE5, ADNP, ADPRS, AFAP1L2, AFDN, AFTPH, AGAP1, AGAP3, AGFG1, AGO2, AHCTF1, AHCYL2, AHDC1, AHNAK, AIFM1, AK2, AKAP1, AKAP10, AKAP13, AKT2, ALDH1A1, ALDH3A2, ALDOA, ALKBH5, ALYREF, AMOTL2, ANAPC1, ANAPC2, ANK3, ANKHD1, ANKLE2, ANKRD17, ANKS1A, ANKS4B, ANKZF1, ANO6, ANP32A, ANXA2, AP1AR, AP1S1, AP3D1, API5, APIP, APOOL, APTX, ARAF, ARFGAP2, ARFGAP3, ARFGEF1, ARFGEF2, ARFGEF3, ARFIP1, ARFIP2, ARHGAP1, ARHGAP12, ARHGAP17, ARHGAP21, ARHGAP23, ARHGAP27, ARHGAP29, ARHGAP32, ARHGAP5, ARHGDIA, ARHGEF11, ARHGEF12, ARHGEF16, ARHGEF17, ARHGEF2, ARHGEF28, ARHGEF40, ARHGEF5, ARHGEF7, ARID1A, ARID5B, ARMC10, ARVCF, ASAP2, ASF1A, ASMTL, ASPH, ATAD2, ATF7IP, ATG16L1, ATP1A1, ATP2A2, ATP2B1, ATP7A, ATRX, ATXN2, AVL9, AXIN1, BACC1, BAD, BAG3, BAIAP2, BAIAP2L1, BAZ1B, BAZ2A, BBX, BCAR3, BCAS1, BCAS3, BCKDHA, BCL10, BCL2L13, BCL7B, BCL9L, BCLAF1, BET1L, BICDL2, BIN1, BOD1L1, BOP1, BPTF, BRAP, BRD1, BRD3, BRD4, BRD8, BRD9, BRI3BP, BRPF3, BSDC1, BTAF1, BUD13, BZW1, C11orf52, C17orf75, C1QBP, C1orf116, C1orf174, C1orf35, C2CD2, C2CD5, C6orf132, C9orf78, CA9, CABIN1, CAD, CALM3, CALU, CAMK2D, CAMK2G, CAMSAP3, CAP2, CAPZB, CARHSP1, CARMIL1, CASP2, CASP7, CASZ1, CBLL1, CBX3, CBX4, CBX5, CBX8, CC2D1A, CCAR2, CCDC6, CCDC86, CCDC9, CCDC97, CCM2, CCNH, CCNL1, CCNY, CCT3, CD2AP, CD44, CD47, CDC23, CDC42BPA, CDC42EP4, CDC5L, CDCP1, CDH1, CDHR5, CDK11B, CDK12, CDK13, CDK16, CDK18, CDK7, CDK9, CDV3, CEACAM1, CEP170B, CEP43, CERS2, CERS6, CERT1, CFL1, CGN, CHAMP1, CHD1, CHD2, CHD3, CHD4, CHD8, CHEK2, CHLSN, CHMP2A, CHMP4C, CHORDC1, CHTF18, CIC, CISD2, CKAP4, CLASP1, CLASP2, CLCC1, CLCN7, CLDN3, CLGN, CLIC1, CLIP1, CLIP2, CLMN, CLUH, CMTR1, CNKSR1, CNNM3, CNOT12, CNOT3, CNP, COASY, COBLL1, COG4, COG5, COG7, COIL, COPA, COPS3, COPS5, CORO7, CPD, CPOX, CPSF6, CREBBP, CRKL, CRNKL1, CRYBG1, CSDE1, CSNK2B, CTNNA1, CTNND1, CTPS1, CTTN, CTTNBP2NL, CUL4B, CWC22, CXXC1, CYB5B, DAB2IP, DBNL, DBR1, DCAF8, DCP1A, DCUN1D4, DCUN1D5, DDI2, DDX10, DDX20, DDX21, DDX24, DDX42, DDX46, DDX50, DDX52, DEK, DENND4C, DENND5B, DEPTOR, DGAT1, DHCR7, DHX29, DHX34, DHX57, DIDO1, DKC1, DLAT, DLG1, DLGAP4, DMXL2, DNAJC21, DNAJC8, DNM1L, DNMBP, DNMT1, DNPH1, DNTTIP2, DOCK1, DOCK6, DOCK7, DOCK9, DOK1, DPYSL2, DSC2, DSG2, DSN1, DSP, DST, DTD1, DTX3L, DUS2, DUS3L, DYNC1I2, DYNC1LI1, DYNC1LI2, DYRK1A, EDC3, EDC4, EEF1AKMT2, EEF1D, EEPD1, EFHD2, EFR3A, EGFR, EHBP1, EHBP1L1, EHD2, EI24, EIF1, EIF2S2, EIF3A, EIF3C, EIF3J, EIF4A3, EIF4B, EIF4G3, EIF5B, EIPR1, ELOA, EMD, EML3, EML4, EMSY, ENO1, EP300, EP400, EPB41, EPB41L1, EPB41L5, EPN1, EPPK1, EPRS1, EPS15L1, EPS8, EPS8L1, EPS8L2, EPS8L3, ERBB2, ERBIN, ERCC3, ERCC5, ERF, ESF1, ETV6, EXOC1, EYA3, EZH2, F11R, FA2H, FAM120A, FAM133B, FAM8A1, FARP1, FARP2, FASN, FAT1, FCHO2, FERMT1, FIP1L1, FKBP15, FKBP1A, FKBP4, FKBP5, FLII, FLNA, FLNB, FLOT1, FMN1, FNBP1L, FNBP4, FNDC3A, FOXA1, FOXK1, FOXO3, FOXP1, FOXP4, FRK, FTSJ3, FXR1, G6PD, GAPVD1, GATAD2A, GATAD2B, GEMIN5, GGA2, GGNBP2, GIGYF2, GIPC2, GIT1, GMIP, GNL1, GNL2, GOLGA4, GOLGB1, GOPC, GORASP2, GPATCH8, GPKOW, GPRC5A, GPRC5C, GRAMD1B, GRB10, GRB7, GRIPAP1, GRSF1, GSE1, GSK3A, GSK3B, GSTCD, GSTP1, GTF2F1, GTF2F2, GTF2I, GTF3C1, GTF3C2, GTPBP1, GTPBP4, GYS1, H1-10, H1-5, H3C15, HADHA, HBS1L, HCFC1, HDAC1, HDGF, HDLBP, HEATR5B, HEATR6, HEBP2, HECTD1, HELZ, HELZ2, HERC1, HERPUD2, HEXIM1, HID1, HIRA, HMG20A, HNF1A, HNF1B, HNF4G, HNRNPA1, HNRNPA2B1, HNRNPA3, HNRNPC, HNRNPD, HNRNPH1, HNRNPH2, HNRNPH3, HNRNPK, HNRNPL, HNRNPLL, HNRNPM, HNRNPU, HP1BP3, HS1BP3, HSP90AA1, HSP90AB1, HSPA4L, HSPB1, HTATSF1, HUWE1, HYCC2, IFI16, IFIT3, IFT140, IGF2BP2, IK, ILF3, INF2, INTS6, INTS9, IQSEC2, IRAK1, IRF2BPL, IRF6, ITGB4, ITPR3, ITPRID2, IWS1, JMJD6, JUP, KALRN, KANK2, KAT7, KATNA1, KCTD12, KDF1, KDM6A, KGD4, KHDRBS1, KHSRP, KIAA0319L, KIAA1217, KIF1B, KIF1C, KIF21A, KIF4A, KIF5B, KIFAP3, KLC2, KLC4, KLHDC7A, KLHL36, KMT2A, KMT2C, KMT2D, KRI1, KRT18, LAD1, LAMTOR1, LARP1, LARP4B, LARP7, LASP1, LCMT1, LDLRAP1, LEO1, LGALS3BP, LGALSL, LIG1, LIG3, LIMA1, LIMCH1, LLGL2, LMNA, LMNB1, LMNB2, LMO7, LMTK2, LNPEP, LNPK, LRATD2, LRBA, LRCH4, LRPAP1, LRRC41, LRRFIP1, LRRFIP2, LRWD1, LSG1, LSM14A, LSR, LY75, MACF1, MACROH2A1, MADD, MAGED2, MAGI3, MAP1S, MAP2K2, MAP2K4, MAP2K6, MAP3K11, MAP3K2, MAP3K20, MAP3K4, MAP3K7, MAP4, MAP7, MAPK1, MAPK14, MAPK3, MAPKAPK2, MAPRE2, MARCKS, MARCKSL1, MARF1, MARK2, MATR3, MAVS, MAX, MBOAT7, MBP, MCM3, MCMBP, MCRS1, MDC1, MECP2, MED1, MED12, MED13, MED14, MED15, MED19, MED24, MED29, MEN1, MEPCE, MET, METTL1, METTL14, METTL15, METTL3, MFAP1, MFF, MIA2, MIA3, MICAL1, MICALL1, MICALL2, MIDEAS, MIER1, MINK1, MISP, MKI67, MLLT1, MLPH, MNAT1, MOB1A, MOV10, MPHOSPH8, MPRIP, MPZL1, MRE11, MRGBP, MRPL1, MRPS16, MRPS18B, MRPS22, MRPS27, MRTFB, MTDH, MTM1, MTMR1, MTMR10, MTOR, MTX1, MVP, MX2, MYBBP1A, MYCBP2, MYH14, MYO18A, MYO19, MYO9B, MYOF, NAA10, NAB2, NAP1L4, NAPA, NAPRT, NASP, NAT10, NBAS, NBEAL1, NBEAL2, NBN, NCAPD2, NCBP1, NCK1, NCOA2, NCOA6, NCOR1, NCOR2, NDRG1, NDRG2, NDRG3, NEBL, NECTIN2, NEDD1, NEDD4L, NEK3, NEK9, NELFA, NELFB, NELFE, NEMF, NF1, NFATC2IP, NFIA, NFIB, NFIC, NFKB1, NFKB2, NFRKB, NGDN, NHERF1, NHERF2, NHSL3, NIBAN1, NIBAN2, NIFK, NIPBL, NME1, NMT1, NOAZFP, NOC3L, NOL3, NOL4L, NOL8, NOM1, NONO, NOP2, NOP56, NOP58, NPM1, NRBP1, NSUN4, NUCKS1, NUCLEOLIN, NUDC, NUDCD3, NUFIP2, NUMA1, NUMB, NUP153, NUP155, NUP188, NUP210, NUP214, NUP35, NUP50, NUP88, NUP98, OARD1, OCIAD2, OCLN, OGA, OGFR, OSBP, OSBPL10, OSBPL11, OSBPL3, OSBPL5, OSBPL8, OSBPL9, OTUD5, OXR1, OXSR1, P4HB, PACS1, PAFAH1B2, PAK1, PAK2, PAK4, PALD1, PANK4, PAPOLA, PARG, PARP1, PARP10, PARP12, PARP14, PARP4, PARVA, PATL1, PAXX, PBRM1, PBXIP1, PCBP1, PCBP2, PCDH1, PCIF1, PCMTD2, PCNP, PCNT, PCYT1A, PCYT2, PDAP1, PDCD11, PDCD4, PDE4D, PDE5A, PDHA1, PDS5A, PDS5B, PDXDC1, PDZD8, PEA15, PELP1, PEX19, PFKFB2, PGAM1, PGAM5, PGD, PGK1, PGRMC2, PHACTR2, PHACTR4, PHAX, PHC2, PHF14, PHF3, PHKA2, PHKB, PHRF1, PI4K2A, PI4KA, PI4KB, PIEZO1, PIK3C2B, PIP4P1, PKM, PKN2, PKP2, PKP3, PKP4, PLA2G4A, PLAA, PLCB3, PLCD3, PLD1, PLEC, PLEKHA1, PLEKHA6, PLEKHA7, PLEKHF2, PLEKHG3, PLPP6, PML, PNKP, PNN, PNPLA6, PNPO, POF1B, POGZ, POLR1G, POLR2A, POLR3E, POM121C, POP4, POU2F1, PPA2, PPFIA1, PPIG, PPIL1, PPIL4, PPIP5K2, PPL, PPP1R10, PPP1R11, PPP1R12A, PPP1R37, PPP1R7, PPP2R5A, PPP2R5D, PPP4R2, PPP4R3A, PPP6R1, PPP6R2, PPP6R3, PRKAB2, PRKAR1A, PRKAR2A, PRKCD, PRKCZ, PRKDC, PRMT3, PROM2, PRP4K, PRPF3, PRPF40A, PRPSAP2, PRR12, PRRC2A, PRRC2B, PRRC2C, PRUNE1, PSEN1, PSIP1, PSMA5, PSMD11, PTBP1, PTDSS1, PTEN, PTGES3, PTK2, PTPN1, PTPN12, PTPN23, PTPN3, PTPRF, PTRH2, PURB, PUS7, PWP1, PXN, RAB11FIP1, RAB11FIP5, RAB14, RAB3IP, RAB9A, RABEP2, RABGAP1, RABGEF1, RAD21, RAI1, RAI14, RALBP1, RALGAPA2, RALGAPB, RALY, RAN, RANBP10, RANBP2, RANBP3, RANBP9, RAP1GAP, RAPGEF6, RAPH1, RASAL2, RBBP5, RBBP6, RBBP7, RBBP8NL, RBCK1, RBL2, RBM10, RBM12B, RBM14, RBM15, RBM15B, RBM33, RBM39, RBM42, RBM5, RBM6, RBM7, RBMX, RBPJ, RCC1, REEP3, RELCH, REPS1, REPS2, RETREG2, RETREG3, RFC1, RFX5, RHBDF1, RICTOR, RIF1, RING1, RIOK2, RNF113A, RNF123, RNF126, RNF213, RNF214, RNPC3, RNPS1, RO60, ROCK2, RPAP1, RPL3, RPL34, RPLP2, RPP38, RPRD1B, RPRD2, RPS2, RPS3A, RPS4X, RPS6, RPS6KA1, RPS6KA3, RPS6KA4, RPS6KB1, RRAGC, RRAS, RRAS2, RRBP1, RREB1, RRP12, RSF1, RSL1D1, RSRC2, RTF1, RTKN, RTN3, RTN4, S100P, SACK1B, SACK1H, SAFB, SAMD4B, SAMHD1, SART1, SART3, SCAF1, SCAF11, SCAF4, SCAMP3, SCRIB, SCYL3, SDAD1, SDC1, SDCBP2, SEC16A, SEC23IP, SEC24B, SEC61B, SEC62, SENP3, SEPTIN10, SEPTIN11, SEPTIN7, SEPTIN9, SERINC1, SETD1A, SETD7, SETDB1, SETX, SF3B1, SF3B2, SFSWAP, SGTA, SH2B1, SH3BP1, SH3D19, SH3KBP1, SH3RF1, SHTN1, SIGIRR, SIN3A, SIPA1L3, SIRT2, SLAIN2, SLC12A2, SLC12A7, SLC16A1, SLC1A5, SLC25A11, SLC33A1, SLC35B2, SLC38A2, SLC39A7, SLC43A1, SLC44A2, SLC4A2, SLC4A4, SLC4A7, SLC9A1, SLK, SLTM, SLX9, SMAD1, SMARCA4, SMARCAD1, SMARCC2, SMC5, SMG1, SMG9, SMPD4, SNRNP200, SNRPD2, SNTB1, SNTB2, SNX1, SNX17, SNX2, SNX3, SNX8, SOS1, SOWAHC, SP1, SP100, SP110, SP6, SPAG7, SPAG9, SPAST, SPATS2L, SPEN, SPG11, SPHK2, SPIN1, SPTAN1, SPTBN1, SQSTM1, SRC, SRCAP, SRFBP1, SRGAP2, SRP72, SRPK1, SRPK2, SRPRA, SRRM1, SRRM2, SRRT, SRSF1, SRSF10, SRSF2, SRSF5, SRSF7, SSB, SSH3, SSRP1, STAG2, STARD10, STAT1, STAU1, STAU2, STIM1, STIM2, STK10, STK11IP, STK26, STK3, STK39, STMN1, STUB1, STX12, STX4, STX7, SUB1, SUGP2, SUGT1, SULT2B1, SUN2, SUPT20H, SUPT5H, SVIL, SYMPK, SYNRG, SYTL1, SYTL2, SZRD1, TACC2, TAF1, TAF2, TAF6, TAF9, TAGLN2, TALDO1, TANK, TBC1D10A, TBC1D10B, TBC1D15, TBC1D2, TBC1D22A, TBC1D23, TBC1D4, TBC1D5, TCEA1, TCF20, TCF7L2, TCOF1, TDRD3, TEAD1, TEX264, TFDP1, TFIP11, TGFBR2, THADA, THOC2, THRAP3, THUMPD1, TIMM8A, TJAP1, TJP1, TJP2, TJP3, TKT, TLE5, TLK2, TLN1, TMBIM1, TMC4, TMEM102, TMEM106B, TMEM179B, TMEM238, TMEM45B, TMEM87A, TMEM87B, TMPO, TNIP2, TNRC18, TNS3, TOM1, TOMM20, TOP1, TOR1AIP1, TP53BP1, TP53BP2, TPI1, TPPP, TPR, TPRN, TRA2B, TRAF2, TRAF7, TRIM28, TRIM29, TRIO, TRIOBP, TRIP10, TRIP11, TRIT1, TRPS1, TSC2, TSLIG2, TSR3, TSSC4, TVP23B, UACA, UBA1, UBA2, UBAP2L, UBE2O, UBE4B, UBN1, UBR4, UBTF, UBXN7, UIMC1, UNC45A, UNG, UPF3B, USO1, USP10, USP15, USP24, USP34, USP4, USP43, USP47, USP8, USP9X, UTP14A, UTP20, VAMP3, VAPA, VASP, VCL, VCPIP1, VIPAS39, VPS50, VPS51, VPS53, VSIG2, WAC, WAPL, WASF2, WASHC2A, WASHC2C, WBP11, WBP4, WDFY3, WDR11, WDR13, WDR20, WDR33, WDR81, WDTC1, WIPI2, WNK1, WRNIP1, XPO4, XRCC1, XRCC4, XRN2, YAP1, YBX3, YEATS2, YES1, YIF1A, YTHDC1, YTHDC2, ZBTB7A, ZC3H13, ZC3H14, ZC3H15, ZC3H18, ZC3H4, ZC3H7A, ZC3H7B, ZC3HC1, ZCCHC8, ZDHHC20, ZDHHC5, ZFAND5, ZFC3H1, ZFP36L2, ZFP91, ZFYVE16, ZHX1, ZMYM2, ZMYM4, ZNF148, ZNF185, ZNF316, ZNF318, ZNF326, ZNF592, ZNF609, ZNF622, ZNF638, ZNF687, ZNF787, ZNF830, ZNF888, ZNHIT6, ZNRD2, ZRANB2, ZYX, ZZEF1
Column: 41467_2025_58992_MOESM2_ESM.xlsx-Supplementary_Data_8-Unnamed_6; 41467_2025_58992_MOESM6_ESM.xlsx-Figure_3a-Unnamed_6

Paper: PMC12003730 (part 1 of 2)
